Paper: PMC7449140
Gene lists read by software from the paper's tables and supplementary files (Rummagene). Names were converted to human gene symbols, whatever the organism studied; row order is not kept.

Column: v1.xml-Table_3-Unnamed_0
Genes (6): C4A, C3, C5, C7, C6, C2
